Source: Rummagene, which extracts columns of genes from supplementary tables. Genes are given as human symbols even where the study used another organism, and not in the table's order.

Genes (9): ASPSCR1, PARP1, PI4KB, PLEKHA8, PPM1L, PRKAR1A, SREBF1, TBC1D22A, TSPO
Column: ijms-20-02028.nxml--Protein_Names
Caption: seems to allow various roles via its interaction with numerous adapters/interacting proteins (Figure 2, **Table 1**)  Previously identified ACBD3-interacting proteinsGiantinGolgin160Golgin45NumbPI4KBTUGHttPBRPRKAR1A3A proteinSseF and SseGDMT1PARP1SREBP1FAPP2TBC1D22APPM1L

Paper: PMC6514682
